Gene lists read by software from the paper's tables and supplementary files (Rummagene). Names were converted to human gene symbols, whatever the organism studied; row order is not kept.

Genes (91): GDNF, TPP1, ACVRL1, ENO2, TNR, CSF2, CRIM1, CANT1, PDGFB, IL17F, CASP3, CCN4, CCL20, ITGB6, WFIKKN2, CPE, GHRL, IL1A, CLSTN2, FLI1, HGF, IL1B, TGFBR3, NOTCH3, FLRT2, NADK, IGSF3, GFRA1, TNF, PARP1, CCN1, AHR, CLMP, APBB1IP, YES1, DLK1, CNTN1, MIA, MAP2K6, IL17A, IL23R, PRDX5, TGFB1, CXCL1, CNTN4, CXCL9, FOXO1, DCTN2, NTF3, SEZ6L2, EPO, VSIG2, PPP1R2, PLXNA4, VEGFD, ADAM23, TGFA, RIOX2, AXIN1, IL10, DDAH1, CDH6, PLA2G4A, FST, TNFRSF11B, FSTL3, IL6, ERBB4, EPCAM, MATN2, TNFRSF12A, FAS, CA13, SNAP29, CCL5, TNNI3, IL5, KITLG, LPL, ITGB1BP2, TNFSF12, PLIN1, S100A4, LGMN, DLL1, PAK4, RGMA, CCL3L3, QDPR, EDA2R, CCL2
Column: 204_2024_3915_MOESM2_ESM.xlsx-Proteins-Unnamed_0

Genes (50): CCN4, LGMN, PDGFB, ITGB6, TGFB1, CCL20, IL17A, CCL2, RIOX2, QDPR, HGF, FAS, FST, IL1A, TPP1, CSF2, IL6, FOXO1, CASP3, CXCL1, CA13, IL1B, CCN1, PARP1, YES1, MAP2K6, LPL, NADK, CNTN1, MATN2, TGFA, SEZ6L2, PRDX5, AHR, VSIG2, CCL3L3, MIA, GDNF, TNFRSF12A, PLA2G4A, AXIN1, DCTN2, TNFSF12, EDA2R, FSTL3, ACVRL1, S100A4, GFRA1, SNAP29, WFIKKN2
Column: 204_2024_3915_MOESM3_ESM.xlsx-BAL-Unnamed_0

Genes (79): TNFRSF12A, ENO2, FSTL3, TGFB1, CNTN1, NOTCH3, TPP1, WFIKKN2, DLL1, DCTN2, QDPR, FST, ADAM23, AHR, EPCAM, YES1, CDH6, LGMN, PLXNA4, TNFSF12, MATN2, EPO, CPE, NADK, FAS, PPP1R2, IL10, ACVRL1, CANT1, TNNI3, RGMA, TGFA, PLA2G4A, LPL, IL1A, ITGB6, CASP3, NTF3, GFRA1, FLI1, SNAP29, CXCL9, TGFBR3, VEGFD, DLK1, MIA, FLRT2, PAK4, CCL3L3, APBB1IP, S100A4, RIOX2, CCL5, CCL2, ERBB4, CA13, PDGFB, SEZ6L2, CXCL1, CCN1, FOXO1, TNR, CCN4, IL17A, CCL20, PARP1, VSIG2, PRDX5, CLMP, EDA2R, CNTN4, MAP2K6, IL23R, PLIN1, AXIN1, HGF, GHRL, TNFRSF11B, IGSF3
Column: 204_2024_3915_MOESM4_ESM.xlsx-Plasma-Unnamed_0

Paper: PMC11775017
